Paper: PMC3928978
Source: Rummagene, which extracts columns of genes from supplementary tables. Genes are given as human symbols even where the study used another organism, and not in the table's order.

Column: 2051-5960-2-10-S4.xlsx-Sheet1-Gene_Symbol
Caption: cohorts of human primary MB samples (n = 282). Previously, we reported that Group **4**  Additional file 4: Table S3List of genes with statistically significant (P < 0.05) differential (> = 1.5-fold) expression between BMI1-high, TP53-low and BMI1-low, TP53-low group 4 tumours  Click here for file
Genes (483): ABAT, ABCA1, ABCB8, ABR, ABTB3, ACADSB, ACHE, ACVR1, ADAM11, ADAMTS2, ADARB2, ADGRB2, ADGRB3, ADGRL3, ADGRV1, AGBL3, AHNAK2, AJM1, AKAP12, AKAP6, AKR1C2, AKR1C3, ALDH1L2, ALKAL1, ALPK3, ANKRD18B, ANO2, AP1S2, AP5M1, APCDD1, APOBEC3B, AQP3, AQP5, ARFGEF3, ARHGAP42, ARHGDIG, ARHGEF28, ARL4C, ARPP21, ASIC3, ASPHD2, ATF7IP2, ATOH7, ATP2B4, B3GAT1, B3GNT5, B4GALT6, BCL6, BHLHE22, BLID, BMI1, BMP7, BTG2, C11orf87, CACNA1C, CACNA1G, CACNG2, CACNG5, CADPS2, CAMK4, CARMIL1, CARMIL3, CASQ2, CBLN1, CBS, CCDC175, CCDC177, CCND2, CCNE2, CD207, CDH15, CDH18, CDH23, CDH8, CDHR1, CDK18, CDKN2A, CECR2, CELSR2, CERCAM, CFAP418, CGAS, CHL1, CHRM3, CLCF1, CLDN15, CLEC4F, CLMN, CNKSR3, CNTN2, CNTNAP5, CPNE6, CREB3L2, CREB5, CREG1, CXCL14, DACH1, DAPK2, DCBLD2, DECR1, DGKG, DGKI, DLGAP1, DLGAP2, DLL1, DNAJC1, DOC2B, DOCK8, DOCK9, DPP6, DPY19L1, DPY19L4, DPYSL4, DSCAML1, DUSP5, DYRK4, E2F3, EAF2, EBF1, EEF1AKMT2, EFEMP2, ELAVL4, EML1, EN2, EOMES, EPHA10, EPHA4, ESCO2, ESYT2, ETV1, EXPH5, EYS, FAM181B, FAM20C, FAT1, FBN2, FBRSL1, FBXO28, FGF12, FHDC1, FOS, FRMPD1, FRY, FSTL4, GABRA2, GAL3ST4, GALNT12, GALNT14, GAREM1, GAS7, GCA, GCNT2, GEM, GJD2, GLCCI1, GLIPR2, GLRA1, GNB3, GPR180, GPRC5B, GPRIN3, GRB10, GREM2, GRIK1, GRIK3, GRIN1, GRIN2B, GRIN2C, GSN, GXYLT2, HELLS, HEY1, HID1, HK2, HNMT, HOXB2, HOXC10, HOXC13, HOXC5, HOXC6, HOXC9, IFIT5, IGFBP2, IGFBP5, IGLON5, IL11RA, IL17RA, IMPDH1, IPCEF1, ISLR2, ITGB8, ITGBL1, JUN, KALRN, KBTBD12, KCNA1, KCNA3, KCNAB1, KCNB1, KCNB2, KCNH1, KCNH6, KCNH7, KCNH8, KCNIP4, KCNJ2, KCNK1, KCNK17, KCNK9, KCTD12, KEL, KHDRBS2, KIRREL1, KL, KLF12, KLHL1, KLHL13, KLRD1, KRTAP5-2, L1CAM, LAMB1, LAPTM4B, LDLRAD4, LHX1, LHX2, LINGO2, LONRF1, LPP, LRCH1, LRCH2, LRFN5, LRGUK, LRIG3, LRP2, LRRN1, LRRN3, LRRTM2, LSAMP, LTBP1, MAMDC2, MAMLD1, MAP4K5, MED12L, MFAP4, MICAL1, MICAL2, MID1IP1, MIS18BP1, MMD2, MOBP, MPP4, MRPS28, MSANTD4, MSRB2, MT1M, MXRA8, MYADM, MYO1E, NAT16, NCKAP5, NDNF, NDST3, NEFL, NEFM, NETO2, NEUROD1, NEUROD4, NEUROG2, NFIA, NHLH2, NHSL1, NID2, NKIRAS1, NPTX2, NR2F1, NR4A3, NRSN1, NRXN3, NSG2, NSUN7, NT5DC3, NTNG1, NXPH1, NXPH4, NYAP2, OGDHL, OR9A2, OTOR, PAPPA, PARM1, PBLD, PCLAF, PCLO, PCOLCE, PDE1A, PDE1C, PDE3A, PDE3B, PDE4B, PDIA5, PEAK1, PEX5L, PFKP, PGRMC2, PHLDB1, PHYHIP, PIP4K2A, PKIA, PLCH2, PLCXD3, PLEKHA6, PLEKHF2, PLXDC1, PLXNA4, PMEPA1, PNP, PODN, POPDC1, PPP1R1B, PRCP, PRKCB, PRKCE, PRMT8, PRPH2, PRRT1, PSD3, PTCH2, PTCHD4, PTHLH, PTPN13, PTPRG, PTPRK, PTPRO, PTX3, PVR, PYGL, PYGM, RAB34, RAB3B, RAPGEF4, RASGRF2, RASGRP2, RASSF8, RBFOX1, RBM24, RCVRN, RDH10, REEP1, RELL1, REPS2, RGS11, RGS22, RGS8, RGS9, RIMS1, RNF148, ROCK2, RSPO3, SAMD3, SASH1, SATB1, SBSPON, SCAND3, SCPEP1, SDC2, SDK2, SEL1L3, SEMA4F, SERTAD4, SH2D3C, SH3BGRL, SH3BP4, SH3PXD2A, SH3RF3, SHISA7, SHISAL1, SIPA1L1, SIPA1L2, SKAP2, SKIDA1, SLC13A3, SLC16A10, SLC16A7, SLC16A9, SLC1A6, SLC1A7, SLC22A15, SLC35F3, SLC35G1, SLC36A1, SLC4A2, SLC6A1, SLC7A14, SLC8A1, SLCO3A1, SLIT1, SLIT3, SLITRK3, SMC3, SNAI2, SNCAIP, SNX16, SOAT1, SOBP, SORCS2, SOX9, SPAG6, SSTR2, ST18, ST3GAL1, ST6GAL2, STARD4, STK17A, STMN2, STX1A, SULF1, SULF2, SUSD2, SVEP1, SYN3, SYNDIG1, SYNE1, SYT1, TAFA2, TAL1, TBC1D12, TBL1X, TBX5, TCEA3, TCP11L2, TENM2, TERF1, THBS1, THBS4, TIGAR, TIMP3, TLE1, TMEFF2, TMEM108, TMEM130, TMEM131L, TMEM196, TMEM243, TMEM91, TMTC2, TMTC4, TNFRSF9, TNIK, TOX3, TP73, TPPP, TRPV4, TSHZ3, TSPAN11, TSPAN18, ULBP1, UNC5D, UST, VCAN, VSNL1, VSTM2L, WNT7A, WSCD2, ZBTB20, ZC2HC1A, ZDHHC11, ZEB1, ZFP36L1, ZFPM2, ZIC5, ZNF208, ZNF215, ZNF257, ZNF385B, ZNF521, ZNF560, ZNF660, ZNF676, ZNF726, ZNF729, ZNF730, ZNF804B, ZNF99

Column: 2051-5960-2-10-S3.xlsx-Sheet1-Wiederschain_et_al_Molecular_and_Cellular_Biology_2007
Caption: Using a publicly available transcriptome-wide analysis of DAOY MB cell line [28] we identified 148**3**  Additional file 3: Table S2List of genes differentially expressed (>1.5 fold change, P < 0.05) between BMI1- shRNA knockdown (DAOYBMI1kd) and control MB cells (Wiederschain et al. [28])  Click here for file
Genes (1360): A2M, ABAT, ABCA1, ABCB6, ABCC1, ABCC10, ABCC3, ABCC5, ABHD17B, ABLIM1, ABLIM3, ACADSB, ACKR3, ACOT13, ACP5, ACTA2, ACVR1, ACYP2, ADAM12, ADAM19, ADAMTS1, ADAMTS15, ADCY2, ADCY3, ADCY7, ADGB, ADGRD2, ADGRE2, ADGRG1, ADGRG6, ADM, ADPGK, ADRB2, ADSS1, AFF3, AGGF1, AGPAT3, AGPAT4, AGRN, AHCYL2, AHNAK2, AIF1L, AKR1C3, ALDH6A1, ALG12, ALG3, ALG6, ALG8, ALKBH7, ALPG, AMIGO2, AMOTL1, ANAPC13, ANKRD11, ANKRD36, ANKRD36B, ANKRD44, ANKRD46, ANKRD6, ANKRD9, ANO10, ANO6, ANPEP, ANTXR2, ANXA3, AOPEP, APBB3, APCDD1L, API5, APMAP, APOOL, ARB2A, ARG2, ARHGAP12, ARHGAP15, ARHGAP28, ARHGAP30, ARHGAP31, ARHGEF3, ARL14EP, ARMC1, ARMC5, ARMCX2, ATE1, ATF2, ATF7, ATG9A, ATP10D, ATP13A1, ATP13A2, ATP1B1, ATP2A2, ATP2B1, ATP5MG, ATP5PB, ATP6V0A2, ATP6V1A, ATP8A1, ATP8A2, AXL, AZI2, B3GALNT1, B4GALNT1, BACE2, BACH2, BAZ2A, BBX, BCLAF3, BDKRB1, BDKRB2, BDNF, BEND5, BET1, BEX1, BEX2, BEX5, BFAR, BIRC7, BKGD, BLID, BLNK, BLVRB, BMI1, BMP5, BMP6, BMPER, BMPR2, BNIP3, BORCS7, BST1, BST2, BTBD19, BTN2A1, BTN3A1, BZW1, C12orf57, C16orf54, C1orf226, C1orf54, C21orf91, C2CD2, C2CD4A, C2orf76, C3, C3AR1, C6orf141, CA11, CA13, CA2, CA3, CAB39, CACHD1, CADM1, CADPS2, CAMK2N1, CANT1, CAPN15, CAPN2, CARMIL3, CARNMT1, CAV1, CBFB, CBLL1, CBX5, CCDC117, CCDC13, CCDC80, CCDC85A, CCDC92, CCDC9B, CCL20, CCL7, CCN2, CCND1, CD101, CD200, CD274, CD276, CD44, CD47, CD55, CD70, CD83, CDCP1, CDH10, CDH12, CDH2, CDK19, CDKN1A, CDS2, CELSR1, CENPV, CERS2, CFAP97, CFDP1, CHI3L1, CHIC1, CHL1, CHMP1B, CHMP2B, CHMP4C, CHN2, CHST10, CHST14, CHST15, CHST3, CHST7, CHTF18, CILK1, CIRBP, CKAP4, CLCN6, CLCN7, CLDN1, CLDN11, CLDN16, CLDN23, CLDN5, CLIC6, CLIP3, CLMP, CLPTM1L, CLSTN1, CMAS, CMPK2, CMTR2, CNIH3, CNMD, CNNM1, CNNM3, CNTN3, CNTNAP3, COCH, COL16A1, COL21A1, COL27A1, COL4A1, COL4A2, COL5A1, COL5A2, COL6A1, COL6A2, COL6A3, COL7A1, COLGALT1, COMMD10, CPA4, CPSF1, CREB3L2, CREBL2, CREM, CRIM1, CRISPLD2, CRNKL1, CSF1, CSF2, CSPG4, CSPG5, CTHRC1, CTNS, CTSC, CTSL, CTTNBP2NL, CUL1, CUL5, CUX2, CXCL1, CXCL14, CXCL2, CXCL3, CXCL5, CXCL8, CXCR4, CYBRD1, CYFIP2, CYP1B1, CYP4X1, CYS1, DAG1, DAZAP2, DCAF6, DCBLD1, DCBLD2, DCK, DCLK1, DCLK2, DCTN6, DDI2, DDX11, DDX60, DEGS1, DEPTOR, DERL2, DHCR7, DHRS3, DIO2, DKK1, DLK1, DMRT1, DNAH11, DNAJC12, DOCK8, DOLK, DOT1L, DPAGT1, DPH6, DPYD, DTX3L, DUSP2, DUSP6, DVL1, DYNC1H1, DYNLT3, EAPP, EBF1, EBP, ECE1, ECH1, ECHDC1, ECM1, EDEM3, EDN1, EDN3, EEF1A2, EFHD1, EFR3A, EGFL6, EGFR, EGR1, EGR3, EHHADH, EID3, EIF3C, EIF4B, EIF4G2, ELAC1, ELAVL3, ELMOD2, ELOVL1, ELSPBP1, EMC1, EMP1, EMP3, ENG, ENTPD6, ENTPD7, EPAS1, EPB41L5, EPC2, EPDR1, EPHA2, EPHA4, EPHB2, EPS15, EPYC, ERAP2, ERFE, ERI1, ERICH5, ERLIN1, ERO1A, ESRP1, ESYT1, ESYT2, ETFB, ETFRF1, ETNK1, ETV1, EVA1A, EVI5, EYA1, EYA4, EZR, F2R, F2RL1, F3, F8, FABP7, FADS1, FADS2, FADS3, FAM110C, FAM193B, FAM217B, FAM241A, FANCF, FAP, FASN, FAT1, FAT4, FBN1, FBN2, FBRSL1, FBXL13, FBXL17, FBXO6, FBXW2, FDCSP, FGFR1, FIGN, FJX1, FKBP1B, FKBP9, FKRP, FLNA, FLNB, FLNC, FLRT3, FMR1, FOS, FOSL1, FOXC2, FOXP2, FRAS1, FUBP1, FUCA2, FURIN, FXYD6, FZD7, FZD8, GABARAP, GABBR1, GABPA, GABRE, GABRR1, GADD45B, GAL, GALNT10, GALNT14, GALNT18, GALNT2, GALNT7, GANC, GAS2, GAS6, GAS7, GATA3, GATA6, GBGT1, GFPT2, GFRA1, GGCX, GID8, GIN1, GJC1, GLG1, GLIPR1, GMDS, GMFB, GNAI1, GNG10, GNG2, GOLPH3L, GOLT1B, GP1BB, GPAT4, GPC4, GPD1L, GPD2, GPHRA, GPR107, GPR157, GPR26, GPR27, GPR37, GPR39, GPR68, GPR88, GPRC5A, GPX3, GRAMD1C, GREM1, GRK3, GRTP1, GSTM4, GTF2A1, GTF2H1, GTF2I, GUCY1B1, GUF1, H1-2, H2AC11, H2AC6, H2BC17, H2BC21, H3C10, H4C8, HACD1, HACD3, HAPLN1, HAS2, HBEGF, HDAC4, HDAC7, HDAC9, HDHD2, HHAT, HHIP, HHIPL2, HIBCH, HIPK1, HIRA, HLA-DRA, HM13, HNMT, HNRNPH2, HOMER1, HOOK1, HOXD4, HRH1, HS1BP3, HS3ST3A1, HSPA5, HTR1D, HTRA1, HYOU1, ICAM1, ID1, ID2, ID4, IDH1, IFI27, IFI44L, IFI6, IFIT1, IFIT2, IFIT5, IFITM1, IFITM2, IFITM3, IFNAR1, IFNGR1, IFT54, IFT80, IGDCC4, IGF1R, IGF2R, IGFBP3, IGFBP7, IKBIP, IL15RA, IL1R1, IL4I1, IL4R, IL6, IL7R, INHBA, INHBE, INIP, INPP4B, INSIG1, IQCN, IQGAP3, IRAK2, IREB2, IRX1, IRX4, ISCU, ISG15, ISG20, ISL1, ISOC1, ITFG1, ITGA11, ITGA3, ITGA4, ITGA5, ITGB3, ITGB6, ITPR3, ITPRIP, JAG1, JAKMIP2, JDP2, JSRP1, JUN, KANK4, KBTBD7, KCNA1, KCNG1, KCNJ16, KCNMB1, KCNN3, KCNN4, KDELR2, KIAA1549, KICS2, KIF1C, KIF5C, KIFAP3, KIRREL1, KIRREL3, KISS1R, KITLG, KLF15, KLF3, KLHL11, KLHL2, KLHL24, KLHL27, KLK15, KRAS, KRT17, KRT75, KRT8, LAMA1, LAMA4, LAMB3, LAMC1, LANCL1, LBR, LCN2, LCP1, LDLR, LEMD1, LEMD2, LEPR, LFNG, LGSN, LHFPL2, LIF, LIFR, LMNB1, LONRF1, LOX, LOXL2, LOXL3, LPCAT4, LRBA, LRCH2, LRFN4, LRIG1, LRP4, LRP5, LRP8, LRRC15, LRRC17, LRRC49, LRRC8A, LRRC8E, LSAMP, LTBP1, LTBP2, LTBP3, LTBP4, LTBR, LY6E, LY6K, LYPLAL1, LYRM7, M6PR, MACROD2, MAF, MAG, MAGEL2, MAGOH, MAL2, MAMDC2, MAMDC4, MAML3, MAN2A1, MAN2A2, MANBA, MANEAL, MAOA, MAP1B, MAP2, MAP3K13, MAP3K5, MAP3K8, MAP7D1, MAP7D2, MAPK6, MAPRE1, MBNL3, MBOAT1, MCAM, MCC, MCCC2, MCOLN1, MCTS1, MDFIC, MED20, MED4, MEGF10, MEST, MET, METRNL, MFAP3L, MFAP4, MFAP5, MFGE8, MFSD11, MGAT2, MGAT4B, MGLL, MIA, MIA3, MICA, MICB, MILR1, MIMS2, MINPP1, MIPOL1, MKX, MMP3, MMP7, MPP7, MPPED2, MPZL3, MREG, MRFAP1L1, MRPL10, MRPL48, MSC, MSRB2, MSX2, MTFR1L, MTPN, MTRES1, MVP, MX1, MX2, MXRA5, MYADM, MYBL1, MYC, MYCBP, MYH9, MYOF, MZT1, NAGPA, NAMPT, NAP1L2, NAP1L3, NAPA, NAPEPLD, NAV1, NAV3, NBR1, NCEH1, NCLN, NDST1, NDUFA5, NDUFB10, NDUFB3, NDUFB5, NDUFS6, NEGR1, NEO1, NETO2, NFATC1, NFE2L1, NFE2L3, NFYA, NFYB, NHS, NID1, NIPSNAP2, NME7, NOTCH1, NOTCH2, NPAT, NPC1, NPTXR, NPW, NPY1R, NRAS, NRCAM, NRG1, NRP1, NRP2, NRROS, NSD2, NSF, NT5E, NTM, NTN1, NUDT12, NUDT7, NUP210, NUP58, OAF, OAS1, OASL, OCLN, OGFRL1, OLFM4, OLFML2A, OLFML3, ORAI1, OSBPL10, OSBPL3, OVOL2, OXR1, P2RX5, P3H1, P3H3, P3H4, P4HA2, PACC1, PAFAH1B2, PAGE1, PAK1, PANK1, PANX1, PAPPA, PAQR9, PARP11, PARP9, PATJ, PAX1, PCDH10, PCDH8, PCGF2, PCGF5, PCNA, PCP4, PCSK1, PCSK5, PCSK9, PCYOX1, PDCD1LG2, PDCD4, PDE4B, PDE5A, PDE7B, PDIA5, PDK2, PDK3, PDLIM5, PDLIM7, PDP2, PEG3, PEX11A, PGAP4, PGBD3, PGM2L1, PHACTR2, PHAX, PHF19, PHLDA1, PHYH, PID1, PIEZO1, PIEZO2, PIGO, PIK3R1, PIK3R3, PIP4P2, PIR, PKIA, PKIB, PKP2, PLAAT3, PLAAT4, PLAG1, PLAT, PLAU, PLAUR, PLBD1, PLCB1, PLEC, PLEKHA2, PLEKHA8, PLEKHG1, PLK3, PLOD1, PLOD2, PLPP1, PLPP6, PLPPR4, PLS1, PLXDC2, PLXNA1, PLXNA2, PLXNB2, PMP22, PNMA8A, PNPLA6, POC1B, PODXL, PODXL2, POFUT4, POGLUT1, POLDIP3, POMGNT2, PON2, PPA2, PPARGC1A, PPHLN1, PPM1E, PPP1R3E, PPP2R1B, PPP2R2B, PPP2R2C, PRDX2, PRDX5, PRKAA2, PRKACB, PRKAR2B, PRKCB, PRKCSH, PRKD1, PRKD3, PRKG1, PRKN, PROCR, PROK2, PRRX1, PRSS16, PRTFDC1, PSAT1, PSIP1, PSMD10, PSTPIP2, PTCD2, PTDSS1, PTEN, PTGER4, PTGFRN, PTHLH, PTP4A1, PTPDC1, PTPRD, PTPRF, PTPRJ, PTPRM, PTPRN2, PTPRO, PVR, PWWP3B, PXDN, PYCARD, PYROXD1, RAB10, RAB11FIP4, RAB22A, RAB2A, RAB38, RAB39B, RAB3C, RABL3, RAD51B, RAI2, RALA, RASAL3, RAVER1, RBBP4, RBBP9, RBM18, RBP1, RCAN2, RCBTB2, RCE1, RCN3, REEP3, REEP5, RELN, RFLNA, RGCC, RGS2, RGS4, RHBDF2, RHOB, RHOU, RIDA, RIMKLB, RIMOC1, RMND5A, RNF115, RNF144B, RNF149, RNF150, RNF187, RNF207, ROBO3, RPRD1B, RPS6KA3, RRAD, RRAGA, RRBP1, RRM2B, RRN3, RRP36, RSAD2, RSKR, RTN4, RTN4R, RTP4, RUFY2, RUNDC3B, RWDD4, S100A16, S100A2, S100A7A, SALL2, SAMHD1, SAMTOR, SC5D, SCARA3, SCARB1, SCN4B, SCNN1A, SCP2, SCT, SDC1, SDHAF3, SDHAF4, SDHC, SEC61A1, SELENOI, SELENOP, SEMA3A, SEMA3C, SEMA3E, SEMA4B, SEMA4D, SEMA6A, SERF2, SERPINB9, SERPINE1, SERPINE2, SERPINH1, SESN3, SFRP1, SFXN1, SFXN3, SGK1, SGMS1, SGTB, SH3BGRL, SH3BGRL2, SH3GL2, SHE, SHISA2, SHISA3, SHLD2, SHOC2, SHROOM1, SIGMAR1, SIRPA, SIRT4, SLAIN1, SLC10A3, SLC10A4, SLC11A2, SLC12A2, SLC12A3, SLC12A8, SLC15A4, SLC16A14, SLC16A3, SLC16A9, SLC17A6, SLC19A1, SLC1A4, SLC1A5, SLC22A4, SLC25A21, SLC26A6, SLC29A1, SLC2A1, SLC2A11, SLC2A3, SLC2A6, SLC35B2, SLC35D1, SLC35E4, SLC35F2, SLC35G2, SLC37A2, SLC39A10, SLC39A14, SLC3A2, SLC40A1, SLC41A2, SLC43A2, SLC43A3, SLC44A2, SLC49A4, SLC4A4, SLC52A2, SLC5A6, SLC61A1, SLC6A6, SLC6A9, SLC7A1, SLC7A11, SLC7A5, SLC9A6, SLCO2A1, SLCO4A1, SLPI, SLU7, SMAD4, SMAD7, SMAD9, SMARCA1, SMARCD3, SMC5, SMIM14, SMTN, SNAI2, SNX2, SNX21, SNX4, SOAT1, SOBP, SOCS2, SOWAHC, SOX2, SPACA6, SPAG16, SPAST, SPATA17, SPCS3, SPIN4, SPINK13, SPINK6, SPNS1, SPOCD1, SPOPL, SPPL2A, SPPL3, SPRY1, SPTBN1, SQLE, SREBF1, SRPX, SRPX2, SRSF3, SSBP2, SSPN, ST3GAL4, STAU2, STC1, STC2, STEAP1, STEAP3, STK17B, STMN1, STMN3, STON1, STOX2, STRA6, STX1A, STXBP1, STXBP5L, SUCLG2, SUN2, SUSD1, SV2A, SVEP1, SVIL, SYNGR3, SYNJ2, SYNRG, SYTL1, SYTL3, SYTL4, SYTL5, TAF9B, TAGLN, TAP1, TAP2, TAPBP, TBC1D23, TBC1D24, TBC1D5, TBC1D8B, TBCEL, TBL2, TBX5, TCAF1, TCEAL2, TCEAL8, TCF7L1, TCIM, TCIRG1, TEK, TENM2, TENM4, TENT5A, TET2, TFAP2A, TFEC, TFPI2, TGFB1I1, TGFB2, TGFBR2, TGFBR3, TGM2, THAP9, THBS1, THSD4, TIE1, TIMP3, TLCD3A, TLCD3B, TLNRD1, TLR1, TMED8, TMEM109, TMEM131L, TMEM132A, TMEM132E, TMEM150C, TMEM156, TMEM158, TMEM165, TMEM170B, TMEM176A, TMEM176B, TMEM181, TMEM183A, TMEM185B, TMEM203, TMEM245, TMEM255A, TMEM33, TMEM39A, TMEM41A, TMEM43, TMEM44, TMEM45A, TMEM51, TMEM62, TMEM87A, TMOD2, TMPRSS2, TMSB15A, TMT1A, TNC, TNFAIP2, TNFAIP3, TNFAIP6, TNFRSF10A, TNFRSF12A, TNFRSF19, TNFRSF21, TNFRSF8, TNFRSF9, TNFSF9, TNKS, TNKS2, TNNT1, TOR1B, TOR4A, TP53I13, TP53INP1, TP63, TPGS1, TPM3, TPRA1, TPRG1, TPST1, TPST2, TRAM2, TRIB2, TRIM2, TRIM23, TRIM69, TRIO, TRMT2B, TRNP1, TRPA1, TRPS1, TRUB1, TSKU, TSLP, TSPAN2, TSPAN5, TTC33, TTC39C, TTLL1, TTPAL, TTYH3, TWF1, TWSG1, TYRO3, TYRP1, UBE2L6, UBE2QL1, UBFD1, UBQLN1, UBR4, UBXN2B, UEVLD, UGCG, UGGT2, ULBP2, UNC5D, UPRT, UQCRB, USP38, USP51, UVSSA, UXS1, VAMP1, VAMP7, VAMP8, VANGL1, VANGL2, VASH2, VASN, VAT1L, VAV3, VCAN, VCL, VEGFA, VEGFC, VGLL3, VLDLR, VMA21, VNN1, VPS4B, WDR62, WDR90, WNT5A, WNT5B, WWTR1, XBP1, XK, XPNPEP3, XXYLT1, XYLT2, YES1, YTHDF3, YWHAB, ZBED8, ZBTB10, ZBTB33, ZBTB41, ZC3H12A, ZCCHC2, ZCCHC7, ZDHHC14, ZFP1, ZFP37, ZKSCAN8, ZMAT3, ZNF195, ZNF229, ZNF302, ZNF329, ZNF33A, ZNF33B, ZNF365, ZNF423, ZNF428, ZNF436, ZNF521, ZNF658, ZNF703, ZNF804A, ZNF813, ZPLD1, ZXDB, ZYX
